Paper: PMC11436380
Source: Rummagene, which extracts columns of genes from supplementary tables. Genes are given as human symbols even where the study used another organism, and not in the table's order.

Column: 41375_2024_2325_MOESM5_ESM.xlsx-Differentially_expressed_genes-ensgene
Genes (985): ABCA5 ABCB4 ABCC2 ABCC3 ABCC4 ABCD2 ABLIM2 ACKR2 ACOT11 ACP3 ACP5 ACSM3 ACTN1 ACTRT3 ACVR1 ACVR2A ADAMTS6 ADARB1 ADCY4 ADCY5 ADGRB1 ADGRD1 ADGRG5 ADM ADPRH ADRB2 AGMAT AGPAT4 AICDA AK4 AK8 AK9 AKAIN1 AKR1C1 AKR1C2 AKR1C3 ALDOA AMBP AMIGO1 AMIGO2 AMOT AMY2B ANKDD1B ANKRD20A1 ANKRD50 ANKRD6 ANO10 ANXA2 AOC1 APBA2 APOBEC3H APOL1 APOL3 APOM AQP6 AQP7 ARAP2 ARHGAP21 ARHGAP22 ARHGAP24 ARHGAP31 ARHGDIG ARHGEF10L ARHGEF11 ARHGEF25 ARHGEF40 ARL6 ARMH4 ARPP21 ARRB1 ARSB ARTN ARX ASAH2 ASAH2B ASB16 ASIC3 ASTN2 ASZ1 ATAD3C ATP12A ATP2B2 ATP2B4 ATP6V1C2 ATP6V1G3 ATP9A AVIL AZGP1 B3GALNT1 B3GNT6 B4GALNT1 BCO2 BFSP2 BIN2 BIRC7 BLVRA BSN BST1 BTLA C10orf143 C11orf21 C14orf132 C17orf100 C1orf21 C22orf15 C3AR1 C9orf57 CA8 CABP1 CABP4 CACNB4 CADM1 CADM3 CALCRL CALR CAMK2A CAMK2N2 CAPN13 CAPS2 CARD6 CARMIL1 CARMIL3 CATSPER3 CBLN3 CC2D2A CCDC154 CCDC17 CCDC187 CCDC191 CCDC62 CCL5 CCNI2 CCR7 CCRL2 CD109 CD200R1 CD226 CD244 CD300LF CD33 CD4 CD5 CD58 CD5L CD6 CD69 CD70 CDC26 CDH3 CDHR3 CDHR4 CDKN1A CEACAM1 CEBPA CEMIP2 CENPS CES4A CFAP44 CFAP70 CFAP73 CGAS CGNL1 CHADL CHD9NB CHDH CHI3L2 CHIC2 CHML CHMP4C CHRNA5 CHRNE CHST4 CIART CIBAR1 CIMAP2 CIROZ CLBA1 CLCN4 CLCNKA CLDN4 CLDN7 CLDN9 CLEC11A CLEC17A CLEC18A CLEC7A CLGN CMKLR1 CMTM8 CNGA1 CNN1 CNTN1 COBLL1 COL14A1 COL16A1 COL18A1 COL24A1 COL6A3 CORO2B COX8C CPED1 CPLANE1 CPM CREB3L2 CREB3L3 CRYBG3 CSF1R CSMD1 CUEDC1 CX3CR1 CXCR1 CYB561 CYB5D1 CYP1A1 CYP27B1 CYP2E1 CYP4F12 CYP4V2 DDN DDR1 DENND2B DENND2C DEPTOR DGKG DGKH DHCR24 DHCR7 DLG3 DLG5 DLL1 DMGDH DMRTA1 DNAAF9 DNAH10 DNAH12 DNAH17 DNAH6 DNAH7 DNAJC22 DND1 DNM3 DOCK10 DOK2 DPEP1 DPH3 DPY19L2 DPYSL3 DPYSL4 DQX1 DUSP26 DUSP5 DYDC2 EFCAB12 EFHD1 EFNA5 EFR3B EGF EID3 EIF4E1B ELAPOR1 ELFN2 ENAH ENC1 ENTPD1 EPHA10 EPHA2 EPHB2 EPHB4 EPHB6 EPHX3 EPS8 ERBB4 ERMN ERP27 ERP44 ERVV-1 ESAM ETV5 ETV6 EXD2 EXPH5 EXTL1 EYA1 EYS F2R F2RL3 FADS2 FAM114A1 FAM174B FAM222A FAM227A FAS FASN FBLIM1 FBLN5 FBN1 FCER2 FCGBP FCGR2A FCN1 FCRL3 FCRL5 FER FES FFAR1 FGD5 FGF12 FGFR1 FGFR3 FHAD1 FKBP9 FMN1 FMNL2 FMO5 FN1 FN3K FNDC10 FNDC5 FNIP2 FOCAD FOSL2 FPR1 FRMD6 FRMPD1 FSCN3 FSD2 FUT5 FZD4 GAB3 GABRG3 GABRR2 GALNT3 GAREM1 GARIN1A GAS2L3 GAS7 GATA4 GATD3 GATM GBGT1 GBP3 GCNA GFAP GFI1B GLB1L GLYATL1 GMEB1 GMPR GNAS GNB4 GNG3 GNPDA1 GOLGA8H GOLGA8O GPC5 GPNMB GPR15 GPR161 GPR35 GPR4 GPR55 GPR63 GPR68 GPR84 GPR85 GPRC5A GPX3 GRAMD1B GRHL3 GRID1 GRID2IP GRIN2D GRIP1 GRM4 GRPR GSAP GSDMA GSTO1 GTF2H5 H1-2 H1-3 H1-4 H1-6 H2AC13 H2AC14 H2AC20 H2AC6 H2AC8 H2BC10 H2BC11 H2BC12 H2BC14 H2BC3 H2BC4 H2BC7 H2BC8 H3-3B H3C10 H3C11 H3C12 H4C11 H4C12 H4C5 HAP1 HAVCR2 HBEGF HCAR1 HDAC9 HEG1 HELB HERC6 HHAT HIPK2 HIRIP3 HLA-F HMGCR HNF1B HOGA1 HOMER1 HOPX HORMAD2 HOXB6 HPSE HPSE2 HRK HSD17B13 HSD17B7 HSPA1L HSPA2 HSPA8 HSPB1 HSPB6 HSPG2 HVCN1 ID1 ID2 ID3 IFI6 IFIT5 IFITM10 IGDCC3 IGF2BP2 IGFALS IGFBP6 IGFN1 IGIP IGLL5 IL11RA IL18 IL1RAP IL2RA IL2RB IL7R INPP1 INPP5K IPCEF1 IQSEC2 IRAG2 IRAK3 IRS1 ITGA3 ITGA5 ITGA6 ITGAM ITGAV ITGAX ITGB2 ITGB5 ITGB8 ITIH4 JAM2 KCNE3 KCNK6 KCNMA1 KCNQ4 KCNS3 KCTD12 KHDRBS3 KIAA0319 KIAA1210 KIAA1549 KIF17 KIF26B KLF3 KLHDC9 KLHL13 KLHL24 KLHL29 KLHL35 KLK11 KLK2 KLRC4 KLRD1 KRT9 KRTCAP3 LAD1 LCA5L LEAP2 LGALS3 LGALS9C LGR6 LIG4 LIMCH1 LINGO1 LIPN LMLN LMO2 LPO LRCH2 LRGUK LRP11 LRRC14B LRRC32 LRRC39 LRRC4B LRRC56 LRRC61 LRRC63 LRRC66 LRRC75A LRRK2 LRRN3 LRTM3 LTB LTK LUZP2 LY86 LYG1 LYZ MACROD2 MAG MAGI3 MAGIX MAML2 MAML3 MAN1A1 MAP3K13 MAP3K21 MAP3K6 MASP1 MB21D2 MC1R MDGA1 MECOM MEGF11 MERTK MFAP5 MGP MIOX MISFA MLKL MLLT11 MLLT3 MMP14 MORN1 MORN3 MOV10 MOXD1 MPEG1 MPP7 MRC2 MROH8 MRPL33 MRPL54 MSANTD1 MSH4 MSS51 MTSS1 MTSS2 MTUS1 MUC16 MUC20 MUC3A MX1 MX2 MYADM MYH15 MYO1F MYO7A MYOM2 MYOZ3 MYRFL NCF2 NCKAP1 NCR3 NDUFA6 NEBL NEIL1 NEURL1B NEURL2 NFASC NGFR NHSL1 NIBAN1 NIBAN2 NIPAL2 NKPD1 NKX2-3 NKX3-2 NKX6-3 NLGN3 NMI NOD1 NOL4 NOS1AP NOXO1 NOXRED1 NPC1L1 NPIPB6 NPTX1 NQO1 NR3C2 NRGN NRN1 NTN5 NTNG1 NUDT13 NUTM2D NWD1 OCLN OR13A1 OR2C1 OSBP2 OSGIN1 OSR2 OSTN OVOL3 P2RY12 P4HA2 PABPC3 PADI2 PAH PALLD PALM PARM1 PARP12 PARP15 PATJ PBX1 PCBP3 PCDHB13 PCDHB14 PDGFRB PDIA2 PDZRN4 PEAR1 PELI2 PFKFB1 PHACTR1 PHYHD1 PI16 PIERCE2 PIGR PIGZ PIK3IP1 PIK3R6 PIM1 PIM2 PIP5KL1 PJA1 PKD2 PKIB PLAUR PLB1 PLCB1 PLCD4 PLEKHA6 PLGLB1 PLGLB2 PLIN1 PLK5 PLPP2 PLSCR1 PMEL PMFBP1 PNMA8B PODNL1 POLR2K PPDPFL PPFIA4 PPFIBP1 PPIL6 PPP1R14C PPP1R1C PPP2R3A PRAF2 PRDM5 PRDX1 PRELP PRKCQ PRM1 PROCR PROM1 PROX2 PRR5 PRUNE2 PTCRA PTGDR2 PTGES PTPN14 PTPRB PTPRD PTPRG PTPRN2 PTPRO QRICH2 RAB20 RAB39A RAB3B RAB3IL1 RAB44 RABL2B RAD51AP2 RAP1GAP RAPH1 RASL10A RASL11A RASSF6 RBFOX1 RBM11 RBM47 RBM8A RBPMS2 RCAN2 RDH13 REEP1 RELB RELL1 REM2 RERGL RETREG1 REXO5 RGCC RGS1 RGS20 RGS5 RHBDF1 RHBDL3 RHEX RHOBTB3 RHOC RHOU RIMS2 RIMS4 RIN2 RIN3 RNASEL RNF125 RNF43 RPGRIP1 RSPH1 RTN1 RXRA S100A10 S100A11 S100A2 SAMD11 SAMD4A SAMD9L SATB2 SAXO2 SAXO5 SCML4 SCN11A SCN4B SCN8A SCRT1 SDK1 SDR16C5 SEC14L1 SELENOP SELL SEMA3B SEMA7A SEPTIN8 SERPINA1 SERPINB12 SERPINB6 SERPINE1 SERPINF2 SGSH SH2D5 SH2D6 SHANK1 SHISA3 SHROOM1 SIGLEC12 SIGLEC15 SIRPA SIRPB1 SIRPB2 SKOR1 SLAMF1 SLAMF7 SLC10A2 SLC12A7 SLC12A8 SLC14A1 SLC17A9 SLC1A2 SLC25A24 SLC26A11 SLC26A5 SLC29A2 SLC2A3 SLC2A4 SLC34A1 SLC35G5 SLC39A4 SLC44A5 SLC46A1 SLC4A3 SLC60A1 SLC6A5 SLC7A8 SLC8A1 SLC9A9 SLFN11 SLFNL1 SLITRK6 SMAD1 SMAGP SMCO4 SMIM18 SMIM35 SMOX SMPDL3B SNAPC5 SNPH SNX21 SNX33 SOX2 SOX30 SOX5 SP6 SPARC SPARCL1 SPATC1 SPECC1 SPINK13 SPINK2 SPINT1 SPIRE1 SPMIP1 SPON2 SPP1 SPR SPRR2E SPTB SRD5A3 SRGAP1 SRGN SRPK3 SSC4D ST7 STEAP3 STIMATE-MUSTN1 STING1 STK32A STK33 STX11 STXBP6 SUGCT SULF2 SUMO4 SURF2 SV2B SYN3 SYNJ2BP SYNPO SYT1 SYTL4 TACR1 TAGAP TANC2 TAS2R4 TBC1D4 TBC1D9 TBXAS1 TCAF1 TCAF2 TCF24 TDRD6 TDRD7 TEAD1 TEAD2 TEKTIP1 TEX19 TFDP2 TG TGFA THAP2 THSD1 THSD7A TIE1 TIGAR TLCD1 TLDC2 TLL1 TLR4 TMEM119 TMEM130 TMEM163 TMEM225B TMEM266 TMEM269 TMEM40 TMEM52B TMEM92 TMOD1 TMPRSS13 TMPRSS15 TMPRSS3 TMT1B TNF TNFRSF1A TNNI1 TNNT1 TNR TNS1 TOGARAM2 TP53BP2 TP53I11 TP63 TP73 TPH1 TRABD2A TREH TRIAP1 TRIM45 TRIM55 TRIM7 TRIM74 TRPC1 TRPV1 TSHR TSPAN10 TTC39B TTC7B TTLL11 TTLL8 TTLL9 TVP23A TZMP1 UMODL1 UPB1 UPK3B UPP1 UQCRB UQCRHL USP44 UST VIPR1 VMP1 VPREB1 VPREB3 VSIG10L WDSUB1 WHRN WIPF3 WNK2 XAF1 YAP1 YPEL4 ZBTB16 ZBTB47 ZDHHC14 ZFHX3 ZFP3 ZG16B ZGLP1 ZNF154 ZNF253 ZNF382 ZNF385B ZNF461 ZNF483 ZNF488 ZNF518B ZNF528 ZNF626 ZNF630 ZNF669 ZNF878 ZPBP

Column: 41375_2024_2325_MOESM5_ESM.xlsx-Differentially_expressed_genes-symbol
Genes (979): ABCA5 ABCB4 ABCC2 ABCC3 ABCC4 ABCD2 ABLIM2 ACKR2 ACOT11 ACP3 ACP5 ACSM3 ACTN1 ACTRT3 ACVR1 ACVR2A ADAMTS6 ADARB1 ADCY4 ADCY5 ADGRB1 ADGRD1 ADGRG5 ADM ADPRH ADRB2 AGMAT AGPAT4 AICDA AK4 AK8 AK9 AKAIN1 AKR1C1 AKR1C2 AKR1C3 ALDOA AMBP AMIGO1 AMIGO2 AMOT AMY2B ANKDD1B ANKRD20A1 ANKRD50 ANKRD6 ANO10 ANXA2 AOC1 APBA2 APOBEC3H APOL1 APOL3 APOM AQP6 AQP7 ARAP2 ARHGAP21 ARHGAP22 ARHGAP24 ARHGAP31 ARHGDIG ARHGEF10L ARHGEF11 ARHGEF25 ARHGEF40 ARL6 ARMH4 ARPP21 ARRB1 ARSB ARTN ARX ASAH2 ASAH2B ASB16 ASIC3 ASTN2 ASZ1 ATAD3C ATP12A ATP2B2 ATP2B4 ATP6V1C2 ATP6V1G3 ATP9A AVIL AZGP1 B3GALNT1 B3GNT6 B4GALNT1 BCO2 BFSP2 BIN2 BIRC7 BLVRA BSN BST1 BTLA C10orf143 C11orf21 C14orf132 C17orf100 C1orf21 C22orf15 C3AR1 C9orf57 CA8 CABP1 CABP4 CACNB4 CADM1 CADM3 CALCRL CALR CAMK2A CAMK2N2 CAPN13 CAPS2 CARD6 CARMIL1 CARMIL3 CATSPER3 CBLN3 CC2D2A CCDC154 CCDC17 CCDC187 CCDC191 CCDC62 CCL5 CCNI2 CCR7 CCRL2 CD109 CD200R1 CD226 CD244 CD300LF CD33 CD4 CD5 CD58 CD5L CD6 CD69 CD70 CDC26 CDH3 CDHR3 CDHR4 CDKN1A CEACAM1 CEBPA CEMIP2 CENPS CES4A CFAP44 CFAP70 CFAP73 CGAS CGNL1 CHADL CHDH CHI3L2 CHIC2 CHML CHMP4C CHRNA5 CHRNE CHST4 CIART CIBAR1 CIMAP2 CIROZ CLBA1 CLCN4 CLCNKA CLDN4 CLDN7 CLDN9 CLEC11A CLEC17A CLEC18A CLEC7A CLGN CMKLR1 CMTM8 CNGA1 CNN1 CNTN1 COBLL1 COL14A1 COL16A1 COL18A1 COL24A1 COL6A3 CORO2B COX8C CPED1 CPLANE1 CPM CREB3L2 CREB3L3 CRYBG3 CSF1R CSMD1 CUEDC1 CX3CR1 CXCR1 CYB561 CYB5D1 CYP1A1 CYP27B1 CYP2E1 CYP4F12 CYP4V2 DDN DDR1 DENND2B DENND2C DEPTOR DGKG DGKH DHCR24 DHCR7 DLG3 DLG5 DLL1 DMGDH DMRTA1 DNAAF9 DNAH10 DNAH12 DNAH17 DNAH6 DNAH7 DNAJC22 DND1 DNM3 DOCK10 DOK2 DPEP1 DPH3 DPY19L2 DPYSL3 DPYSL4 DQX1 DUSP26 DUSP5 DYDC2 EFCAB12 EFHD1 EFNA5 EFR3B EGF EID3 EIF4E1B ELAPOR1 ELFN2 ENAH ENC1 ENTPD1 EPHA10 EPHA2 EPHB2 EPHB4 EPHB6 EPHX3 EPS8 ERBB4 ERMN ERP27 ERP44 ERVV-1 ESAM ETV5 ETV6 EXD2 EXPH5 EXTL1 EYA1 EYS F2R F2RL3 FADS2 FAM114A1 FAM174B FAM222A FAM227A FAS FASN FBLIM1 FBLN5 FBN1 FCER2 FCGBP FCGR2A FCN1 FCRL3 FCRL5 FER FES FFAR1 FGD5 FGF12 FGFR1 FGFR3 FHAD1 FKBP9 FMN1 FMNL2 FMO5 FN1 FN3K FNDC10 FNDC5 FNIP2 FOCAD FOSL2 FPR1 FRMD6 FRMPD1 FSCN3 FSD2 FUT5 FZD4 GAB3 GABRG3 GABRR2 GALNT3 GAREM1 GARIN1A GAS2L3 GAS7 GATA4 GATD3 GATM GBGT1 GBP3 GCNA GFAP GFI1B GLB1L GLYATL1 GMEB1 GMPR GNAS GNB4 GNG3 GNPDA1 GOLGA8H GOLGA8O GPC5 GPNMB GPR15 GPR161 GPR35 GPR4 GPR55 GPR63 GPR68 GPR84 GPR85 GPRC5A GPX3 GRAMD1B GRHL3 GRID1 GRID2IP GRIN2D GRIP1 GRM4 GRPR GSAP GSDMA GSTO1 GTF2H5 H1-2 H1-3 H1-4 H1-6 H2AC13 H2AC14 H2AC20 H2AC6 H2AC8 H2BC11 H2BC12 H2BC14 H2BC3 H3-3B H3C10 H3C11 H3C12 H4C11 H4C12 H4C5 HAP1 HAVCR2 HBEGF HCAR1 HDAC9 HEG1 HELB HERC6 HHAT HIPK2 HIRIP3 HLA-F HMGCR HNF1B HOGA1 HOMER1 HOPX HORMAD2 HOXB6 HPSE HPSE2 HRK HSD17B13 HSD17B7 HSPA1L HSPA2 HSPA8 HSPB1 HSPB6 HSPG2 HVCN1 ID1 ID2 ID3 IFI6 IFIT5 IFITM10 IGDCC3 IGF2BP2 IGFALS IGFBP6 IGFN1 IGIP IGLL5 IL11RA IL18 IL1RAP IL2RA IL2RB IL7R INPP1 INPP5K IPCEF1 IQSEC2 IRAG2 IRAK3 IRS1 ITGA3 ITGA5 ITGA6 ITGAM ITGAV ITGAX ITGB2 ITGB5 ITGB8 ITIH4 JAM2 KCNE3 KCNK6 KCNMA1 KCNQ4 KCNS3 KCTD12 KHDRBS3 KIAA0319 KIAA1210 KIAA1549 KIF17 KIF26B KLF3 KLHDC9 KLHL13 KLHL24 KLHL29 KLHL35 KLK11 KLK2 KLRC4 KLRD1 KRT9 KRTCAP3 LAD1 LCA5L LEAP2 LGALS3 LGALS9C LGR6 LIG4 LIMCH1 LINGO1 LIPN LMLN LMO2 LPO LRCH2 LRGUK LRP11 LRRC14B LRRC32 LRRC39 LRRC4B LRRC56 LRRC61 LRRC63 LRRC66 LRRC75A LRRK2 LRRN3 LRTM3 LTB LTK LUZP2 LY86 LYG1 LYZ MACROD2 MAG MAGI3 MAGIX MAML2 MAML3 MAN1A1 MAP3K13 MAP3K21 MAP3K6 MASP1 MB21D2 MC1R MDGA1 MECOM MEGF11 MERTK MFAP5 MGP MIOX MISFA MLKL MLLT11 MLLT3 MMP14 MORN1 MORN3 MOV10 MOXD1 MPEG1 MPP7 MRC2 MROH8 MRPL33 MRPL54 MSANTD1 MSH4 MSS51 MTSS1 MTSS2 MTUS1 MUC16 MUC20 MUC3A MX1 MX2 MYADM MYH15 MYO1F MYO7A MYOM2 MYOZ3 MYRFL NCF2 NCKAP1 NCR3 NDUFA6 NEBL NEIL1 NEURL1B NEURL2 NFASC NGFR NHSL1 NIBAN1 NIBAN2 NIPAL2 NKPD1 NKX2-3 NKX3-2 NKX6-3 NLGN3 NMI NOD1 NOL4 NOS1AP NOXO1 NOXRED1 NPC1L1 NPIPB6 NPTX1 NQO1 NR3C2 NRGN NRN1 NTN5 NTNG1 NUDT13 NUTM2D NWD1 OCLN OR13A1 OR2C1 OSBP2 OSGIN1 OSR2 OSTN OVOL3 P2RY12 P4HA2 PABPC3 PADI2 PAH PALLD PALM PARM1 PARP12 PARP15 PATJ PBX1 PCBP3 PCDHB13 PCDHB14 PDGFRB PDIA2 PDZRN4 PEAR1 PELI2 PFKFB1 PHACTR1 PHYHD1 PI16 PIERCE2 PIGR PIGZ PIK3IP1 PIK3R6 PIM1 PIM2 PIP5KL1 PJA1 PKD2 PKIB PLAUR PLB1 PLCB1 PLCD4 PLEKHA6 PLGLB1 PLGLB2 PLIN1 PLK5 PLPP2 PLSCR1 PMEL PMFBP1 PNMA8B PODNL1 POLR2K PPDPFL PPFIA4 PPFIBP1 PPIL6 PPP1R14C PPP1R1C PPP2R3A PRAF2 PRDM5 PRDX1 PRELP PRKCQ PRM1 PROCR PROM1 PROX2 PRR5 PRUNE2 PTCRA PTGDR2 PTGES PTPN14 PTPRB PTPRD PTPRG PTPRN2 PTPRO QRICH2 RAB20 RAB39A RAB3B RAB3IL1 RAB44 RABL2B RAD51AP2 RAP1GAP RAPH1 RASL10A RASL11A RASSF6 RBFOX1 RBM11 RBM47 RBM8A RBPMS2 RCAN2 RDH13 REEP1 RELB RELL1 REM2 RERGL RETREG1 REXO5 RGCC RGS1 RGS20 RGS5 RHBDF1 RHBDL3 RHEX RHOBTB3 RHOC RHOU RIMS2 RIMS4 RIN2 RIN3 RNASEL RNF125 RNF43 RPGRIP1 RSPH1 RTN1 RXRA S100A10 S100A11 S100A2 SAMD11 SAMD4A SAMD9L SATB2 SAXO2 SAXO5 SCML4 SCN11A SCN4B SCN8A SCRT1 SDK1 SDR16C5 SEC14L1 SELENOP SELL SEMA3B SEMA7A SERPINA1 SERPINB12 SERPINB6 SERPINE1 SERPINF2 SGSH SH2D5 SH2D6 SHANK1 SHISA3 SHROOM1 SIGLEC12 SIGLEC15 SIRPA SIRPB1 SIRPB2 SKOR1 SLAMF1 SLAMF7 SLC10A2 SLC12A7 SLC12A8 SLC14A1 SLC17A9 SLC1A2 SLC25A24 SLC26A11 SLC26A5 SLC29A2 SLC2A3 SLC2A4 SLC34A1 SLC35G5 SLC39A4 SLC44A5 SLC46A1 SLC4A3 SLC60A1 SLC6A5 SLC7A8 SLC8A1 SLC9A9 SLFN11 SLFNL1 SLITRK6 SMAD1 SMAGP SMCO4 SMIM18 SMIM35 SMOX SMPDL3B SNAPC5 SNPH SNX21 SNX33 SOX2 SOX30 SOX5 SP6 SPARC SPARCL1 SPATC1 SPECC1 SPINK13 SPINK2 SPINT1 SPIRE1 SPON2 SPP1 SPR SPRR2E SPTB SRD5A3 SRGAP1 SRGN SRPK3 SSC4D ST7 STEAP3 STIMATE-MUSTN1 STING1 STK32A STK33 STX11 STXBP6 SUGCT SULF2 SUMO4 SURF2 SV2B SYN3 SYNJ2BP SYNPO SYT1 SYTL4 TACR1 TAGAP TANC2 TAS2R4 TBC1D4 TBC1D9 TBXAS1 TCAF1 TCAF2 TCF24 TDRD6 TDRD7 TEAD1 TEAD2 TEKTIP1 TEX19 TFDP2 TG TGFA THAP2 THSD1 THSD7A TIE1 TIGAR TLCD1 TLDC2 TLL1 TLR4 TMEM119 TMEM130 TMEM163 TMEM225B TMEM266 TMEM269 TMEM40 TMEM52B TMEM92 TMOD1 TMPRSS13 TMPRSS15 TMPRSS3 TMT1B TNF TNFRSF1A TNNI1 TNNT1 TNR TNS1 TOGARAM2 TP53BP2 TP53I11 TP63 TP73 TPH1 TRABD2A TREH TRIAP1 TRIM45 TRIM55 TRIM7 TRIM74 TRPC1 TRPV1 TSHR TSPAN10 TTC39B TTC7B TTLL11 TTLL8 TTLL9 TVP23A TZMP1 UMODL1 UPB1 UPK3B UPP1 UQCRB UQCRHL USP44 UST VIPR1 VMP1 VPREB1 VPREB3 VSIG10L WDSUB1 WHRN WIPF3 WNK2 XAF1 YAP1 YPEL4 ZBTB16 ZBTB47 ZDHHC14 ZFHX3 ZFP3 ZG16B ZGLP1 ZNF117 ZNF154 ZNF253 ZNF382 ZNF385B ZNF461 ZNF483 ZNF488 ZNF518B ZNF528 ZNF626 ZNF630 ZNF669 ZNF878 ZPBP

Column: 41375_2024_2325_MOESM5_ESM.xlsx-Gene_clusters-gene
Genes (1312): ABCA5 ABCB4 ABCC2 ABCC3 ABCC4 ABCD2 ABLIM2 ACKR2 ACOT11 ACP3 ACP5 ACSM3 ACTN1 ACTRT3 ACVR1 ACVR2A ADAM11 ADAM20 ADAMTS6 ADAMTSL2 ADARB1 ADCY4 ADCY5 ADCY9 ADGRB1 ADGRD1 ADGRG5 ADM ADM2 ADPRH ADPRHL1 ADRB2 AGBL2 AGMAT AGPAT4 AHNAK2 AICDA AK1 AK4 AK8 AK9 AKAIN1 AKAP5 AKR1C1 AKR1C2 AKR1C3 AKR7A3 ALDOA ALDOC ALS2CL AMBP AMH AMIGO1 AMIGO2 AMN AMOT AMY2B ANG ANKDD1B ANKRD20A1 ANKRD34C ANKRD50 ANKRD6 ANKRD62 ANKRD9 ANO10 ANO7 ANXA2 AOC1 AOC3 AP4S1 APBA2 APBB2 APLF APOBEC3H APOL1 APOL3 APOLD1 APOM AQP6 AQP7 ARAP2 ARHGAP21 ARHGAP22 ARHGAP24 ARHGAP31 ARHGAP39 ARHGDIG ARHGEF10L ARHGEF11 ARHGEF25 ARHGEF40 ARHGEF5 ARL4C ARL6 ARMH4 ARPP21 ARRB1 ARSB ARTN ARX ASAH2 ASAH2B ASB16 ASIC3 ASTN2 ASZ1 ATAD3C ATP12A ATP1B1 ATP2B2 ATP2B4 ATP5MF-PTCD1 ATP6V1C2 ATP6V1G3 ATP9A AVIL AZGP1 B3GALNT1 B3GNT5 B3GNT6 B4GALNT1 BAIAP3 BCO2 BFSP2 BIN2 BIRC7 BLVRA BNIP5 BSN BST1 BTLA BTN3A2 C10orf143 C10orf71 C11orf21 C13orf46 C14orf132 C15orf62 C17orf100 C17orf107 C1S C1orf21 C20orf204 C22orf15 C2orf76 C3AR1 C5AR1 C6orf163 C9orf57 CA8 CABP1 CABP4 CACNA1C CACNB4 CADM1 CADM3 CALCRL CALR CAMK2A CAMK2N2 CAPN13 CAPN3 CAPS2 CARD6 CARMIL1 CARMIL3 CASKIN1 CASS4 CATSPER3 CATSPERE CBLN3 CC2D2A CC2D2B CCDC146 CCDC154 CCDC17 CCDC184 CCDC187 CCDC191 CCDC62 CCL5 CCNI2 CCNP CCR7 CCRL2 CD109 CD1C CD200R1 CD226 CD244 CD274 CD300C CD300LF CD33 CD4 CD5 CD58 CD5L CD6 CD69 CD70 CDC26 CDC42BPB CDH3 CDHR3 CDHR4 CDKN1A CEACAM1 CEBPA CECR2 CELSR1 CEMIP2 CENPS CERS3 CES4A CFAP299 CFAP44 CFAP46 CFAP53 CFAP70 CFAP73 CFAP97D2 CFAP99 CGAS CGNL1 CHADL CHDH CHI3L2 CHIC2 CHML CHMP4C CHRNA5 CHRNE CHST2 CHST4 CIART CIB3 CIBAR1 CILP2 CIMAP2 CIMIP2A CIROZ CLBA1 CLCN4 CLCNKA CLDN4 CLDN7 CLDN9 CLEC11A CLEC17A CLEC18A CLEC18B CLEC7A CLGN CLIP3 CLMB CMKLR1 CMTM3 CMTM8 CNGA1 CNN1 CNTN1 COBLL1 COL11A2 COL14A1 COL15A1 COL16A1 COL18A1 COL24A1 COL5A2 COL6A3 COLQ COQ3 CORO2B COX8C CPED1 CPLANE1 CPM CPT1C CREB3L2 CREB3L3 CRTC1 CRYBG3 CSF1R CSMD1 CTSK CUBN CUEDC1 CX3CR1 CXCR1 CYB561 CYB5D1 CYP1A1 CYP27B1 CYP2C8 CYP2E1 CYP46A1 CYP4F12 CYP4V2 DAB2IP DCST2 DCT DDN DDR1 DENND2B DENND2C DEPTOR DGKG DGKH DHCR24 DHCR7 DLG3 DLG5 DLL1 DMGDH DMRTA1 DNAAF9 DNAH10 DNAH12 DNAH17 DNAH6 DNAH7 DNAJB13 DNAJC22 DNAJC5G DND1 DNLZ DNM3 DOCK10 DOCK4 DOK2 DOK7 DPEP1 DPH3 DPY19L2 DPYSL3 DPYSL4 DQX1 DUOXA1 DUSP26 DUSP5 DYDC2 EBI3 EBP EFCAB12 EFCAB6 EFCAB8 EFHD1 EFNA5 EFR3B EGF EGFL7 EID3 EIF4E1B ELAPOR1 ELFN2 ELOVL3 EMILIN2 ENAH ENC1 ENTPD1 EPHA10 EPHA2 EPHB2 EPHB4 EPHB6 EPHX3 EPS8 ERBB4 ERMN ERP27 ERP44 ERVV-1 ESAM ESPN ETV2 ETV5 ETV6 EXD2 EXOC3L4 EXPH5 EXTL1 EYA1 EYS F2R F2RL3 FADS2 FAM114A1 FAM163B FAM174B FAM222A FAM227A FAM3B FAS FASN FBLIM1 FBLN5 FBN1 FCER1G FCER2 FCGBP FCGR2A FCGRT FCN1 FCRL3 FCRL5 FDFT1 FER FES FFAR1 FGD5 FGF12 FGFR1 FGFR3 FHAD1 FKBP9 FLRT1 FMN1 FMNL2 FMO5 FN1 FN3K FNDC10 FNDC11 FNDC5 FNIP2 FOCAD FOSL2 FOXH1 FPR1 FREY1 FRK FRMD6 FRMPD1 FSCN3 FSD2 FTCD FTL FUT3 FUT5 FZD4 GAB3 GABRG3 GABRR2 GAL3ST2 GALNT3 GAREM1 GARIN1A GAS2L3 GAS7 GATA4 GATD3 GATM GBGT1 GBP3 GCNA GDAP1L1 GFAP GFI1B GGACT GIPC2 GLB1L GLIS3 GLYATL1 GMEB1 GMFG GMPR GNAS GNB4 GNG3 GNPDA1 GOLGA8H GOLGA8O GPC5 GPD1 GPNMB GPR15 GPR161 GPR179 GPR35 GPR4 GPR55 GPR63 GPR68 GPR84 GPR85 GPRC5A GPSM1 GPT GPX3 GRAMD1B GRAP2 GRHL3 GRID1 GRID2IP GRIN2D GRIP1 GRM4 GRM8 GRPR GRTP1 GSAP GSDMA GSTO1 GSTP1 GTF2H5 GZMM H1-10 H1-2 H1-3 H1-4 H1-6 H2AC13 H2AC14 H2AC20 H2AC6 H2AC8 H2AJ H2BC10 H2BC11 H2BC12 H2BC14 H2BC3 H2BC4 H2BC7 H2BC8 H3-3B H3C10 H3C11 H3C12 H4C11 H4C12 H4C5 HAP1 HAVCR2 HBEGF HCAR1 HDAC9 HEG1 HELB HERC6 HEY2 HFM1 HHAT HHIPL1 HIPK2 HIRIP3 HLA-F HMCN1 HMGCR HMGCS1 HNF1B HOGA1 HOMER1 HOPX HORMAD2 HOXA2 HOXB6 HPSE HPSE2 HRK HSD17B13 HSD17B7 HSP90AB1 HSPA1L HSPA2 HSPA5 HSPA8 HSPB1 HSPB6 HSPG2 HTR3A HTRA4 HVCN1 ID1 ID2 ID3 IFI27 IFI35 IFI6 IFIT5 IFITM10 IFT56 IGDCC3 IGF2BP2 IGFALS IGFBP6 IGFN1 IGIP IGLL5 IL11RA IL18 IL1RAP IL2RA IL2RB IL32 IL7R INO80B INPP1 INPP5K IPCEF1 IQANK1 IQCK IQSEC2 IRAG2 IRAK3 IRF2BP1 IRS1 ISM2 ITGA10 ITGA3 ITGA5 ITGA6 ITGAM ITGAV ITGAX ITGB2 ITGB5 ITGB8 ITIH1 ITIH4 JAK3 JAKMIP2 JAM2 JMY KCNE3 KCNH3 KCNK6 KCNK7 KCNMA1 KCNQ1 KCNQ4 KCNS3 KCTD11 KCTD12 KHDRBS3 KIAA0319 KIAA1210 KIAA1549 KIF17 KIF26B KLF2 KLF3 KLHDC7B KLHDC9 KLHL13 KLHL24 KLHL29 KLHL35 KLK11 KLK2 KLRC4 KLRD1 KRT9 KRTCAP3 L1CAM LAD1 LAMC3 LARGE2 LASP1NB LCA5L LEAP2 LGALS3 LGALS9C LGR6 LIG4 LIMCH1 LINGO1 LIPN LMLN LMO2 LMTK1 LNP1 LPO LRCH2 LRFN3 LRGUK LRP11 LRRC14B LRRC25 LRRC32 LRRC39 LRRC4B LRRC56 LRRC61 LRRC63 LRRC66 LRRC75A LRRK2 LRRN3 LRTM3 LTA LTB LTK LUZP2 LXN LY6G5C LY86 LYG1 LYZ MACROD2 MAFF MAG MAGI3 MAGIX MAMDC4 MAML2 MAML3 MAN1A1 MAP3K13 MAP3K21 MAP3K6 MAPK8IP2 MASP1 MB21D2 MBLAC1 MC1R MCC MCTP1 MDGA1 MECOM MEGF11 MERTK METTL1 MFAP5 MGAM MGP MGST2 MIMS2 MIOX MISFA MLKL MLLT11 MLLT3 MMP14 MOCOS MORN1 MORN3 MOV10 MOXD1 MPEG1 MPP7 MPZ MRC2 MROH2A MROH8 MRPL33 MRPL54 MSANTD1 MSH4 MSMO1 MSS51 MTSS1 MTSS2 MTUS1 MUC16 MUC20 MUC3A MX1 MX2 MYADM MYH15 MYO1F MYO7A MYO7B MYOM2 MYOZ3 MYRFL NANP NBPF19 NCALD NCF2 NCKAP1 NCR3 NDUFA6 NEB NEBL NEIL1 NEK11 NEURL1B NEURL2 NFASC NGFR NHSL1 NIBAN1 NIBAN2 NIPAL2 NKPD1 NKX2-3 NKX3-2 NKX6-3 NLGN3 NLRP4 NLRP6 NMI NOD1 NOL4 NOS1AP NOXO1 NOXRED1 NPC1L1 NPIPB6 NPR2 NPTX1 NQO1 NR2F1 NR3C2 NRGN NRN1 NTN1 NTN3 NTN5 NTNG1 NTNG2 NUDT13 NUTM2A NUTM2D NUTM2E NWD1 NYAP1 NYNRIN OAS3 OCLN OLR1 OR13A1 OR2C1 OR2V2 OSBP2 OSGIN1 OSR2 OSTN OTUD7B OVOL3 P2RY10 P2RY12 P4HA2 PABPC3 PABPN1L PADI2 PAH PALLD PALM PARM1 PARP12 PARP15 PATJ PBX1 PCBP3 PCDHB13 PCDHB14 PCDHGA10 PCDHGA11 PCDHGA3 PCDHGB7 PDE1C PDGFRB PDIA2 PDZD2 PDZRN4 PEAR1 PELI2 PFKFB1 PHACTR1 PHOSPHO1 PHYHD1 PI16 PIERCE2 PIGR PIGZ PIK3IP1 PIK3R6 PIM1 PIM2 PIP5KL1 PIWIL2 PJA1 PKD2 PKIB PKP3 PLA2G4C PLAU PLAUR PLB1 PLCB1 PLCD4 PLEKHA6 PLGLB1 PLGLB2 PLIN1 PLK5 PLPP2 PLSCR1 PLVAP PMEL PMFBP1 PNMA8B PODNL1 POLN POLR2K POPDC2 PPDPFL PPFIA4 PPFIBP1 PPIL6 PPP1R14C PPP1R1B PPP1R1C PPP1R42 PPP2R3A PPP4R4 PRAF2 PRDM11 PRDM5 PRDX1 PRELP PRKCQ PRKG2 PRM1 PROCR PROM1 PROX2 PRR5 PRSS27 PRUNE2 PSD2 PSD3 PSMB6 PTCRA PTGDR2 PTGES PTPN14 PTPRB PTPRD PTPRF PTPRG PTPRN2 PTPRO QRICH2 RAB20 RAB39A RAB3B RAB3IL1 RAB44 RAB9B RABL2A RABL2B RAD51AP2 RANBP3L RAP1GAP RAPH1 RASL10A RASL11A RASSF6 RBFOX1 RBM11 RBM47 RBM8A RBMS3 RBPMS2 RCAN2 RDH13 REEP1 RELB RELL1 REM2 RERGL RETREG1 REXO5 RGCC RGL3 RGL4 RGS1 RGS20 RGS22 RGS5 RGS8 RHBDF1 RHBDL1 RHBDL3 RHEX RHOBTB3 RHOC RHOU RIMS2 RIMS4 RIN1 RIN2 RIN3 RNASEL RNF125 RNF157 RNF43 RPGRIP1 RRAS RSPH1 RTL5 RTN1 RXRA S100A10 S100A11 S100A2 S1PR4 SAMD11 SAMD4A SAMD9L SAMSN1 SATB2 SAXO2 SAXO5 SBK3 SBSN SCG5 SCML4 SCN11A SCN4B SCN8A SCNN1D SCRT1 SDK1 SDR16C5 SEC14L1 SELENOP SELL SEMA3B SEMA6B SEMA7A SEPTIN3 SEPTIN8 SERPINA1 SERPINB12 SERPINB6 SERPINE1 SERPINF1 SERPINF2 SESN1 SGSH SH2D2A SH2D5 SH2D6 SHANK1 SHISA3 SHROOM1 SIGLEC1 SIGLEC12 SIGLEC15 SIGLEC9 SIRPA SIRPB1 SIRPB2 SKOR1 SLAMF1 SLAMF7 SLC10A2 SLC10A5 SLC12A7 SLC12A8 SLC14A1 SLC17A9 SLC1A2 SLC22A13 SLC22A31 SLC23A3 SLC25A24 SLC26A11 SLC26A5 SLC29A2 SLC2A3 SLC2A4 SLC34A1 SLC35D2 SLC35G5 SLC39A4 SLC44A5 SLC46A1 SLC4A10 SLC4A11 SLC4A3 SLC60A1 SLC6A5 SLC7A8 SLC8A1 SLC9A9 SLFN11 SLFNL1 SLITRK6 SMAD1 SMAGP SMCO4 SMIM18 SMIM35 SMOX SMPDL3B SNAPC5 SNORC SNPH SNX21 SNX33 SOCS2 SOX2 SOX30 SOX5 SP6 SPA17 SPACDR SPARC SPARCL1 SPATC1 SPECC1 SPEG SPINK13 SPINK2 SPINT1 SPINT2 SPIRE1 SPMIP1 SPOCK2 SPON2 SPP1 SPR SPRR2E SPTB SRD5A3 SRGAP1 SRGN SRPK3 SSC4D SSH3 SSTR3 ST7 STAP2 STEAP3 STIMATE-MUSTN1 STING1 STK3 STK32A STK33 STKLD1 STX11 STXBP6 SUGCT SULF2 SUMO4 SURF2 SV2B SYCP2 SYN3 SYNJ2BP SYNPO SYT1 SYT3 SYTL4 TACR1 TAGAP TANC2 TAS2R3 TAS2R4 TAS2R5 TBC1D4 TBC1D9 TBXAS1 TCAF1 TCAF2 TCF24 TDRD6 TDRD7 TEAD1 TEAD2 TEKTIP1 TEX19 TEX52 TF TFDP2 TG TGFA THAP2 THSD1 THSD7A TIE1 TIGAR TIMP2 TLCD1 TLDC2 TLE1 TLL1 TLR4 TLX2 TMEM100 TMEM119 TMEM130 TMEM163 TMEM169 TMEM178A TMEM225B TMEM254 TMEM255A TMEM266 TMEM267 TMEM269 TMEM40 TMEM52B TMEM74 TMEM88 TMEM92 TMOD1 TMPRSS13 TMPRSS15 TMPRSS3 TMT1B TNF TNFAIP2 TNFRSF18 TNFRSF1A TNFRSF21 TNFSF13B TNNI1 TNNT1 TNR TNS1 TOGARAM2 TP53BP2 TP53I11 TP63 TP73 TPH1 TPTE2 TRABD2A TREH TRIAP1 TRIM45 TRIM55 TRIM7 TRIM72 TRIM73 TRIM74 TRPC1 TRPS1 TRPV1 TSACC TSHR TSNAXIP1 TSPAN10 TTC39B TTC7B TTLL11 TTLL6 TTLL8 TTLL9 TUBB TVP23A TXN TZMP1 UCN UCP3 UGT1A10 UMODL1 UPB1 UPK3A UPK3B UPP1 UQCRB UQCRHL USP44 UST VIPR1 VMP1 VPREB1 VPREB3 VSIG10L WBP2NL WDR86 WDR97 WDSUB1 WHRN WIPF3 WNK2 XAF1 XBP1 XKR3 YAP1 YPEL4 YY2 ZBTB16 ZBTB47 ZDHHC11 ZDHHC14 ZDHHC8 ZFHX3 ZFP3 ZG16B ZGLP1 ZNF117 ZNF141 ZNF154 ZNF253 ZNF382 ZNF385B ZNF425 ZNF461 ZNF483 ZNF488 ZNF491 ZNF518B ZNF528 ZNF549 ZNF568 ZNF626 ZNF630 ZNF669 ZNF844 ZNF878 ZPBP
